Gene lists read by software from the paper's tables and supplementary files (Rummagene). Names were converted to human gene symbols, whatever the organism studied; row order is not kept.

Genes (583): AGMO, SMTNL2, TICRR, CENPA, EGLN3, PEX11G, ZNF682, ISLR, WDR17, CTSG, PLCXD3, CYP27B1, FAM107A, CMBL, TIPE3, SOBP, YPEL4, JUP, SPRY4, KRTCAP3, SLC24A3, ADGRL4, COL15A1, CHRDL1, GALNT3, GPR3, SLAMF8, CXCL6, GFRA2, AMOTL1, F10, ADAMTS5, IGSF6, GATA5, CENPF, LIPH, CKAP2L, ANGPTL2, NLRP3, ADAMTS19, IGFN1, FBN1, PAM, CNTNAP1, LMCD1, DAPP1, BSPRY, STARD4, DZIP1, DPY19L2, LGALS9, HJURP, SNX10, TFCP2L1, PLEK2, SPATA6L, ARHGAP24, HS3ST1, MYRIP, IRX2, UQCRH, NMU, CNRIP1, GPX8, ACKR1, AOAH, AURKB, KNTC1, UBD, GRAMD1C, SCARA5, SOD3, B3GNT3, CREB5, GPR39, AGTR1, IKBKE, CDCA4, SOX9, PTGDS, ECRG4, SGMS2, SAMD12, LPL, RERGL, CAV1, CCDC9B, PLA2G5, PGR, CPAMD8, GSTA1, CPEB1, OLFM4, PLA2G7, CKMT2, MYBL2, F8, GASK1B, PID1, KCNH2, PCDHB5, ARRDC1, CCR1, KIF4A, GPR183, PI16, PCP2, NOTCH4, NR2F1, ZFHX4, TMEM139, PUS7, FXYD1, KIF15, SLC43A1, CD96, FMO1, FMO2, ANKRD29, LTB, PRICKLE2, TCEAL2, SPATA18, EVA1C, C1QTNF3, CPEB2, DDX11, SOX17, NEBL, AKAP6, ADHFE1, WDHD1, COL4A5, GIPC2, ANKDD1A, ANKRD22, CEL, TM7SF2, RFX2, MS4A2, PLCD4, GATM, STK32C, PLIN5, PERP, WDR76, AKAP19, KIAA1755, CNKSR1, BHMT2, MAPK13, SLC35F1, SLC9A2, CENPH, KL, FABP6, C3orf70, RADX, SIX4, CD248, APOLD1, TUBB2B, NTF3, SETD7, MDFI, EBF3, PLK1, TAFA5, KCNAB1, NUDT18, POU2AF3, C11orf52, ZNF623, INPP4B, PRDM1, KCNJ15, DMKN, RAB32, PTX3, MPP7, RHOH, CCND1, ARNT2, CXCL9, FSTL3, E2F7, SMPDL3B, GAS1, DSCAML1, LGI4, MFSD6L, ESCO2, KLHL13, HS6ST3, CCDC198, ESRP1, HSPB7, RGS1, CD34, LRG1, LMBRD2, TGFB1I1, LDLRAD4, RNF150, SPOCD1, MYCN, HNF4G, DPT, SLPI, IRF7, NR3C2, SYT11, C16orf89, PLEKHB1, MRGPRF, ETV7, NXPH3, FAM120C, OIP5, ANK2, ADAMTS4, SIX1, FOSB, FSTL4, DIRAS3, AOX1, HSPB8, HOXD13, GAS6, INPP5F, GLIPR2, GPR171, OVOL1, VLDLR, PMAIP1, CCNB1, NEGR1, INAVA, ARRDC3, ATP1B2, FAM47E, INHBB, REPS2, LYPD6, EEPD1, CLIC6, DACH1, FREM1, CCDC8, PLAC8, MCM5, OGN, NETO2, FNBP1L, TACSTD2, SEMA3D, KIF2A, MAP6, SEMA3G, BUB1, CAPS, FHOD3, NPNT, TTK, ISG15, OSR2, TMC5, GNG11, CPE, EDIL3, CX3CR1, SPIRE1, RASD2, GNA15, PRR15L, CAPN13, KCNN2, ASPM, ANXA9, EPHX2, GJB1, KCNMB1, SEMA3B, GHR, KDELR3, CDT1, TSLP, RACGAP1, MYOM1, LPAR2, DLG2, TSPAN13, NCAPG, CD48, OPN3, HS6ST2, PTGER3, TBC1D31, LONRF2, SYT17, TMPRSS2, SCN4B, PODN, NLGN3, DENND2A, PRRX1, FLRT2, GABRD, HTR2B, CDCA5, ILDR1, TOR3A, MAPT, EXOSC5, SHC4, E2F1, KPNA5, FJX1, PPRC1, MEF2C, APOC1, LDB3, UBE2T, BUB1B, TMEM163, DNAAF1, DCLK1, CXCL11, FXYD2, AGR2, CST7, HROB, EYA4, LGI2, BATF, ADAMTSL1, DTL, SPOCK1, FOXJ1, ITGB4, ZNF25, JAZF1, GSTM5, HSPB2, PELI2, LRP4, BRWD3, SORCS2, CXCL10, RASL12, SELP, RAB15, TFAP2C, RGS5, COQ8A, LRRC4B, CPA3, DTNA, SCD5, KLF15, CDCA3, CDH3, LAD1, ABCA4, VIPR2, SUSD4, SLC4A11, KRT15, STT3A, PRDM16, ALDH1A2, THSD7A, CLIC5, CYGB, LMO3, IL18RAP, GPM6A, ACSL5, CCNA2, NPR3, NCAM1, CKS1B, LMOD1, C1QTNF7, PPP1R14C, PAPPA, ADH1B, GLDC, ANGPTL1, LUM, CDON, CD24, ACTC1, ZNF215, C1R, AMPH, MALL, PPP1R3B, TUBA1C, MUC15, TMC6, PPARA, CCDC80, ATAD5, CCNB2, FGF7, CEP112, PRLR, FHL5, PDGFRA, CHSY3, BTBD16, PDE1A, NUP62CL, CHI3L2, EGR1, SKA3, SLC22A3, SSPN, DUSP4, EHF, ALDH8A1, EFEMP2, GPC2, IFIT2, FAM174B, PMP22, HSF2BP, PSTPIP2, MAL2, ABCA8, PRC1, FABP4, MINPP1, ADAM19, KIAA1328, RGN, LYNX1, TNFRSF18, ANO5, OLFM1, CDC50B, CTLA4, IGDCC4, RAD51AP1, MFAP3L, HIGD1B, OAS2, TSC22D3, MSX1, HMGCS2, CNTN1, PAX8, PTPRD, COL3A1, ESPL1, KHK, APOD, POLE2, PHYHIPL, ACTA2, CRMP1, RSPO3, GPX2, NNMT, PTGFR, PDZK1IP1, TTN, CDKN1C, CCL21, CAMKK1, WNT2B, CTH, EMP3, SPA17, LARGE2, NEURL1B, KRT17, NDNF, C7, GPM6B, SHPK, CCNI2, BEND7, MMRN1, DOCK11, IL15, ANLN, HSD11B2, PARM1, PALM3, SPON1, CYP1B1, CA12, CA2, MCM2, NTN1, KCNMB2, KIF7, G0S2, PTGIS, CA4, MPZL2, HOXB6, RRAS, ENO2, PLA2G4F, GNG7, RBP4, HSPA2, SMARCD3, GYG2, PCP4, PPARGC1A, RRM2, RAC3, STEAP4, NEK5, CDHR1, DCN, ACE2, COL21A1, HELLS, DEF6, CNN1, GLDN, TRIM59, KIFC1, LCK, SOX15, TROAP, ACTRT3, NLRC3, MEDAG, ITGAX, DUSP1, NTRK3, CTSV, SPARCL1, MXRA7, HAMP, MFAP4, PHYHD1, TSPAN8, RGS6, MNX1, MAP7, TCF19, TENT5B, CLDN11, WLS, DIAPH2, RARRES2, LOXL2, ADORA3, PTN, SH3BP1, TSPAN7, PDE7B, NPR1, CUBN, CMKLR2, CFAP144, DNAJC12, APOF, CIP2A, SYNE4, CD99, TNNC1, LY75, CYP39A1, ITGB7, EHD2, KIAA1210, GPC6, C3AR1, GLT8D2, KIF2C, COL4A3, COL4A4, TCF21, ALDH1A1, ADRA2A
Column: pone.0022570.s006.xls-Table_S5-Table_S5_Genes_deregulated_commonly_in_TCC_TGCT_and_ccRCC
Caption: histological origins. Of the 596 genes that were deregulated in all the three cancers (**Table S5**)  Genes deregulated commonly in TCC, TGCT and ccRCC. (XLS)  Click here for additional data file

Genes (143): MIDEAS, PITX2, NRK, TENT5C, FLNC, TLN2, KCNAB1, GHR, PELI2, PDGFRA, PRRG1, CYP26B1, REV3L, EIF5A2, TMEM131L, CORO1C, CPEB1, TBP, SPART, PCDH18, RGL1, GATA6, JAZF1, VAMP8, FAM43A, CPEB2, ADGRL2, PHF6, MGLL, RGMA, KIF1B, TP53INP2, ZDHHC1, SLC24A3, LRIG1, CBX7, SBF2, ENPP5, ZFHX4, ATP1A2, CDC37L1, SOCS2, PRICKLE2, SLC9A9, ADGRA2, PRKACB, SMAD7, PKD1, VCL, HLF, PTGER3, CPEB4, NR4A3, SCN11A, HDAC4, COL4A3, DIXDC1, COL24A1, ADAMTSL3, ADAM19, ACTR1A, LPP, CCND2, NOVA1, PDE7B, IL17RD, GULP1, KLF12, FYCO1, PKNOX2, L1CAM, STAT5B, NRXN1, CALD1, BNC2, SHTN1, MYADM, PKD2, SLC2A4, DTNA, ARL4A, COL1A2, AMOTL2, STARD13, INPP5A, FEM1C, NANOS1, LMO3, HABP4, DPYSL2, PPARA, EGR3, MAP3K3, EPHA7, TENT5B, CCN2, CACNA1C, EGR2, ESR1, MBNL1, PTGIS, PLCXD3, EYA4, CORO2B, MRAS, RAB23, PSD, ARHGAP24, AKT3, NR3C1, GAS7, BACE1, PSIP1, ITPKB, MAPK4, RBMS3, NAV3, CXCL12, NR3C2, PDE4D, BACH2, LRCH2, MEF2D, ARHGAP20, BCL2L2, LAMC1, SULF1, DNAJB9, RRAGD, ZHX3, ATXN1, MAP7, RECK, F13A1, NBL1, ARRDC3, PPP1R12A, MEF2C, C1orf21, PTPRD, TRPS1, SACS, ADAMTS5
Column: pone.0022570.s007.xls-TCC-Unnamed_3
Caption: found between 77, 196 and 444 miRNA-mRNA pairs in TGCT, TCC and ccRCC, respectively (**Table S6**)  Target prediction of differentially expressed miRNA in TGCT, TCC and ccRCC. (XLS)  Click here for additional data file

Genes (63): ARHGAP24, SLITRK6, DTNA, LMNA, RAB15, BCL6, LIFR, MYRF, ADD2, C3orf70, TIMP3, EPAS1, HDAC4, NAALADL2, MATN2, SMIM14, P2RX4, THRB, DLG2, TGFBR3, SLC24A3, RHOB, COL21A1, NR3C2, KCTD1, GJA1, LDLRAD4, SMAD1, ZNF385B, TOR3A, CDON, CDKN1C, EVA1C, OSR1, PDE7B, ARHGEF17, ANK2, MAGI2, KLF2, RRAGD, VASN, PLPPR4, ARNT2, PHC2, SOX4, SETD7, DYNC1I1, DOK6, ALPL, TFAP2C, GATA6, CPEB2, HS3ST1, BACE1, GFPT2, RPS6KA5, ITGB8, AFAP1L2, IRS2, MTUS1, GPC2, CAST, PTPRD
Column: pone.0022570.s007.xls-TGCT-Unnamed_3

Genes (265): PELI1, ZFC3H1, JAG2, CBLB, DENND5A, CCNE2, PLCXD2, NAA25, MBNL1, MMD, PKP4, PATL1, LRRK1, STX6, CDKN1A, ATL3, SLC16A3, STX2, SLC16A9, GDI1, NAB1, TRIM23, THBS2, UBE3C, CPEB2, FIGN, ADRA2A, FBN1, ASAP1, CSK, PDCL, RBAK, B4GALT5, ANXA4, TAOK1, CORO1C, ST8SIA4, HLX, GCH1, TGFBR1, NSMAF, FOXN2, DOCK4, ACTR3, FAM219A, LHFPL2, FBXO41, BET1, STIM2, ZNF532, BTAF1, CCSAP, CAP1, FEM1C, MS4A7, DUSP10, NRP2, DUSP1, POLA1, WIPF1, FHL3, CCDC88A, AP1S2, ANKS1A, RP2, TRAF3, TTL, DLL4, BCL6, GNPTAB, IFIT5, GABPB1, C2CD2, DACH1, CSNK1A1, PPP1R16B, NID2, ZNF503, EDNRA, ZNF146, CDH13, HECTD2, LMBR1L, DMTF1, USP37, STK39, BHLHE41, OSBPL11, ZNF654, CNOT12, SAP30, RPS6KB1, ZNF609, JAZF1, RASA1, EGLN3, SLC6A1, TRIM36, SEMA6A, CBFB, EEA1, PCDH17, RNGTT, CBL, TASP1, TMEM131L, EML3, DGKA, AKTIP, CASP7, RAP2A, VLDLR, SETD7, PTGFRN, PCGF3, FBXW7, CELF2, MMS22L, LIMD2, MAPK1, MEX3B, GOLGA3, TSHZ3, TRIM44, ARL4C, U2SURP, CTDSPL2, ST7L, STC2, LCP1, ZHX2, MGAT2, MIER3, NPAT, NFXL1, SPARC, P4HA2, VGLL3, FNBP1L, PRRX1, RUBCNL, NAMPT, RAPGEF4, ACAP2, RRM2, BDNF, ANKRD50, GAS1, MSANTD3, FNDC3B, CLOCK, TLCD3A, CYTH1, FNBP4, PGAM1, CDKN1B, PRDM1, KMT2C, GRAMD1A, SACS, NCOR2, SNX33, NRP1, RPGRIP1L, RGCC, BACH1, SPRED1, TMEM135, PDZRN3, MYO5A, ARHGAP24, FERRY3, LCP2, ADCY3, ETS1, PRKCB, ADPGK, INSIG2, ADAMTS5, HECA, MAPK9, BCLAF3, SEMA6D, VEGFA, SLC35B2, TUBB, TMCC1, UBE2D1, HOXA5, RUNX1, LAMC1, RASSF2, CASP3, GRB10, ITGA5, FKBP1A, KRAS, CCND1, ZNF395, QSER1, NAA15, SEC23A, RBL2, FBXO38, GOLM2, NR3C1, PPP1CC, MAP3K14, CEP120, BNIP2, E2F1, NEDD1, SEL1L3, STYX, SYT7, ATF5, NSD2, MARCKS, GAS7, ZBED4, CCND2, ACTG1, ARRDC3, EFNB2, AKAP13, ARK2N, SLC4A7, JAK1, RNF145, GNA13, DOCK9, CYRIA, ANK3, ACSL4, TP53INP1, ADM, ACTN1, BCL11B, ATXN1, CNOT8, ZNF25, PPP1R12B, RASL12, ATAD2, TPM3, LPGAT1, YWHAZ, ARPC5, ARHGEF6, CHSY1, DYRK2, ABCA1, ZBTB41, LIMK2, ANO6, TMOD2, CACUL1, KIF2A, EVI5, FN1, STRN4, SREK1IP1, MYCN, GIT2, ETV5
Column: pone.0022570.s007.xls-ccRCC-Unnamed_3

Paper: PMC3143156
